Paper: PMC12018498
Gene lists read by software from the paper's tables and supplementary files (Rummagene). Names were converted to human gene symbols, whatever the organism studied; row order is not kept.

Column: 428_2024_Article_3974.nxml-Table_1-Gene_Symbol
Genes (6): CCL23 CCN1 CXCL11 CXCL8 PLAU PLD1

Column: 428_2024_3974_MOESM1_ESM.docx-0-Correlated_Gene
Genes (199): ACP2 ADAR ADPRH AIM2 APOBEC3F APOBEC3G APOC1 APOE APOL1 APOL2 APOL3 APOL4 APOL6 ARL4C ASZ1 ATL3 B2M BATF2 BCL9L BST2 BTN3A3 C1QA C1QB C1QC CALHM6 CCDC194 CCL4 CCL5 CCL8 CCR5 CD163 CD226 CD274 CD74 CD84 CD86 CD8A CETP CIITA CMPK2 CRTAM CSF1 CTSC CTSO CX3CL1 CXCL10 CXCL13 CXCL9 CYBB CYP4F22 DDX60 DDX60L DHX58 DOK2 DRAM1 DTX3L EIF2AK2 EOMES EPSTI1 ETV7 FAM78A FASLG FBXO6 FCGR1A FCGR3A FPR3 GBP1 GBP2 GBP4 GBP5 GBP6 GIMAP4 GNLY GPNMB GPR31 GZMA GZMH HAPLN3 HAVCR2 HERC5 HERC6 HLA-DMA HLA-DMB HLA-DOA HLA-DPA1 HLA-DPB1 HLA-DRA HLA-DRB1 ICAM1 IDO1 IFI16 IFI27 IFI35 IFI44 IFI44L IFI6 IFIH1 IFIT1 IFIT2 IFIT3 IFIT5 IKZF4 IL12RB1 IL2RB IL4I1 IRF1 IRF7 IRF9 ISG15 ITGAE JAKMIP1 KLHDC7B KLRD1 LAG3 LAMP3 LAP3 LAPTM5 LGMN LILRB4 MICB MRM3 MS4A4A MUC16 MX1 MYH7 NFIC NKG7 NLRC5 NMI NPL OAS2 OAS3 OASL OR2I1 P2RX7 PARP10 PARP12 PARP14 PARP9 PDCD1 PDCD1LG2 PIK3AP1 PLA2G7 PLAAT4 PLEKHF1 PML POMC PRF1 PSMB8 PSMB9 PSME1 PSME2 RBPJ REC8 RIGI RNF213 RSAD2 RTP4 RUFY4 S1PR2 SAMD3 SAMD9L SAMHD1 SECTM1 SIGLEC1 SLAMF8 SLC15A3 SMTNL1 SP100 ST3GAL5 STAT1 STAT2 SUCNR1 TAP1 TAP2 TAPBP TBX21 TFEC TIGIT TLR7 TMEM200A TNF TNFRSF9 TRIM21 TRIM22 TRIM69 TYMP UBASH3B UBD UBE2L6 ULK2 USP18 WARS1 WDR81 XAF1 ZBED2 ZC3HAV1 ZNF618 ZNF683

Column: 428_2024_3974_MOESM1_ESM.docx-1-Correlated_Gene
Genes (199): A1CF ABCA5 ABCD3 ACSS2 ADGRL3 ALG5 ANKRD40CL ANXA4 ARHGAP8 ARHGEF7 ARL4A ASL ATAT1 ATP7B B3GNT8 BCKDHB BICDL2 BRAF CACHD1 CACNA1D CADPS CAMKMT CARHSP1 CARS2 CBFA2T2 CCDC122 CCHCR1 CDC16 CDH17 CDHR3 CEBPZOS CEL CEP63 CGN CHN2 CNKSR1 COBL COBLL1 COG3 COG6 CORO2A COX19 CPAP CRCP CUL3 CXXC5 CYP4F12 CYP4F3 DBNDD2 DCUN1D2 DGAT1 DHRS11 DIAPH2 DNAJC5 DNASE1 DOK4 DQX1 ELF1 FAHD2A FARP1 FNBP1L GARNL3 GPALPP1 GPR153 GRAMD4 GRID2IP GRTP1 GUCY2C HCN3 HIC2 HILPDA HNF4A HSD11B2 IFT88 IL22RA1 IMMP2L INPP5J ITGB6 IYD KATNIP KCNH8 KLC4 KLF5 KLHL32 LCN12 LMTK2 LRRN3 MAGI1 MAGI3 METTL22 METTL2B MICAL3 MORC2 MTRF1 MTURN MUC5AC MYO1A MYZAP NAA16 NAXD NEK3 NEURL1 NHLRC3 NHSL1 NOL4L NOSTRIN NR1I2 OPHN1 OSBPL2 OTULINL PAN3 PCDHGA10 PCID2 PDE1C PDE8A PEX1 PHGR1 PHKB PHOSPHO2 PIBF1 PIP5K1B PLB1 PMFBP1 PMM2 PON2 PPDPF PRKCE PROZ PRR5 PRSS8 PTK6 RAB40C RAPGEF5 RBBP8NL RBM26 RBM41 REEP1 RNF113B RNPS1 ROGDI RPA4 RWDD3 SAMD12 SCARA5 SGK2 SLC39A5 SPATA46 SPATA6 SPATA6L SPDYE6 SPICE1 SPIRE2 SREBF2 SRI STAU2 STRBP STX1A SUGT1 SYDE2 SYNPR TGDS TGOLN2 THRA TLX2 TM9SF2 TMC7 TMEM120A TMEM177 TMEM252 TMEM44 TMEM82 TP53TG5 TPT1 TSC22D1 TTC39A TUBGCP3 UBE3D UGGT2 UNC5CL USPL1 VAV2 VIPR1 VPS36 VPS50 WDSUB1 YAE1 ZBED4 ZNF112 ZNF138 ZNF26 ZNF283 ZNF284 ZNF326 ZNF502 ZNF736 ZNF821 ZNF850 ZSCAN21 ZXDC
